Paper: PMC2965177
Source: Rummagene, which extracts columns of genes from supplementary tables. Genes are given as human symbols even where the study used another organism, and not in the table's order.

Column: 1471-2407-10-562.nxml--Gene
Caption: (Table 2). RASSF1C down-regulated several pro-apoptotic and tumor suppressor genes, including Bcl2-associated protein (BAX) [2**3**]  Validation of selected RASSF1C target genesRASSF1CCaspase 3CREGCXCR4EGR1GHRHOXA1MRAS
Genes (6): CXCR4, MRAS, CREG1, HOXA1, GHR, EGR1
